Source: Rummagene, which extracts columns of genes from supplementary tables. Genes are given as human symbols even where the study used another organism, and not in the table's order.

Genes (2377): AAAS ABCA1 ABCA13 ABCF2 ABCG2 ABHD11 ABHD14B ABHD17C ABHD2 ABHD5 ABI2 ABL1 ABR ABRACL ABT1 ACACA ACAD8 ACADSB ACAP3 ACBD5 ACER2 ACIN1 ACOT9 ACOX1 ACP1 ACP3 ACSL4 ACSL6 ACTA1 ACTB ACTL6A ACTN1 ACTR2 ACTR8 ACVR1 ACVR1B ACVR1C ADAM10 ADAM12 ADAM15 ADAM17 ADAM22 ADARB1 ADCYAP1R1 ADGRF1 ADGRL2 ADH5 ADIPOQ ADIPOR2 ADM ADRM1 ADSL ADSS2 AFF1 AFF4 AFTPH AGFG1 AGO4 AGPAT5 AHCYL2 AHDC1 AHI1 AHR AHRR AIDA AIG1 AIMP2 AK4 AKAP12 AKAP17A AKAP8 AKNAD1 AKR7A2 AKT1 ALDH7A1 ALG1 ALG14 ALG2 ALMS1 AMD1 AMMECR1 AMMECR1L AMOTL2 AMPD2 ANAPC16 ANGEL2 ANK3 ANKFY1 ANKIB1 ANKRD10 ANKRD11 ANKRD12 ANKRD17 ANKRD27 ANKRD46 ANKRD50 ANKRD52 ANO6 ANXA2 AOC2 AOPEP AP1S1 AP2A2 AP3S2 APC APOL6 APP ARAP2 ARB2A ARC AREL1 ARF6 ARFGEF1 ARFGEF2 ARG2 ARHGAP1 ARHGAP12 ARHGAP17 ARHGEF26 ARID1A ARID3A ARID3B ARIH1 ARIH2 ARL6 ARL6IP1 ARL6IP6 ARL8A ARL8B ARMC8 ARNT ARPC1B ARPIN-AP3S2 ARPP19 ARRDC3 ARSG ARVCF AS3MT ASAP2 ASB2 ASCC3 ASPM ASPNAT ATAD1 ATG12 ATG14 ATG16L1 ATG2B ATG4C ATG5 ATG9A ATL2 ATM ATMIN ATOSA ATP1A1 ATP1B1 ATP2A2 ATP2B1 ATP2B4 ATP5F1B ATP6AP1 ATP6V0E1 ATP6V1B2 ATP6V1F ATP6V1G1 ATP6V1H ATPAF1 ATPSCKMT ATR ATXN1 ATXN2 ATXN2L ATXN7 ATXN7L1 ATXN7L3 ATXN7L3B AURKA AURKAIP1 AURKB AUTS2 AVL9 AXIN1 AZIN1 B3GALT5 B4GALNT3 B4GALT1 BACH1 BAG6 BAMBI BAP1 BASP1 BAX BAZ1B BAZ2A BCAS2 BCAS4 BCAT1 BCL11B BCL2 BCL2L1 BCL2L10 BCL2L11 BCL2L13 BCL3 BCL7A BCL7B BCOR BDH1 BEND3 BEND4 BICD2 BIRC5 BIRC6 BKGD BLCAP BLOC1S5 BLOC1S6 BLTP2 BMI1 BMP1 BMP2 BMP3 BMPR1B BMPR2 BMX BNIP3L BPTF BRD10 BRD7 BRD9 BRF2 BRI3BP BRWD1 BRWD3 BSDC1 BTBD1 BTBD2 BTBD7 BTF3L4 BTG1 BTG2 BUB1 BUD13 BUD31 BZW1 BZW2 C10orf105 C19orf12 C19orf47 C19orf53 C1GALT1 C1RL C1orf159 C1orf210 C1orf216 C2CD4A C2orf42 C3orf52 C5orf22 C6orf132 C8orf58 CA12 CA13 CAB39 CACUL1 CAD CALM1 CALM2 CALU CAMK2D CAMSAP1 CAMSAP2 CAMTA1 CAND2 CANX CAP1 CAPRIN2 CAPZB CARD11 CARHSP1 CASP3 CASP8 CASP9 CASS4 CASTOR2 CASZ1 CBFB CBL CBS CBX1 CBX5 CBX6 CBX7 CBX8 CBY1 CC2D1A CCDC137 CCDC6 CCDC71 CCDC71L CCDC74A CCDC74B CCDC80 CCDC88C CCN2 CCNA2 CCNB2 CCND1 CCND2 CCND3 CCNF CCNG1 CCNL1 CCNL2 CCNT2 CCR7 CCSER2 CCT2 CCT6A CCZ1B CD163L1 CD164 CD22 CD276 CD2AP CD44 CD55 CD59 CD99 CDC20 CDC25A CDC25B CDC27 CDC34 CDC42BPA CDC42EP3 CDC7 CDCA5 CDCP1 CDH2 CDK11A CDK19 CDK2 CDK4 CDK6 CDKAL1 CDKN1A CDKN1B CDKN2AIP CDS2 CDV3 CELF1 CEMIP2 CENPO CEP120 CEP135 CEP170 CEP170B CEP350 CEP43 CEP55 CERCAM CES3 CFAP251 CFAP97 CFL2 CGAS CHAC1 CHCHD2 CHD2 CHD8 CHD9 CHEK1 CHEK2 CHERP CHKB CHST5 CHTOP CIT CIZ1 CKAP5 CLCF1 CLCN3 CLCN6 CLDN12 CLEC16A CLIC4 CLIC5 CLIP1 CLIP2 CLN8 CLOCK CLPB CLSTN1 CLVS2 CNBP CNDP2 CNNM2 CNOT1 CNOT4 CNOT6 CNOT7 CNOT9 CNTF CNTNAP2 CNTRL CNTROB COA1 COCH COIL COL1A1 COL4A1 COL8A1 COLEC10 COLEC12 COMMD5 COPA COPS2 COPS3 COPZ1 COQ10B CORO1C COX10 COX14 COX15 COX17 COX6B1 COX7A2L COX7B CPA4 CPOX CPSF1 CRB1 CRCP CREB3L1 CREB3L2 CREB5 CREBBP CREBL2 CREBRF CRIM1 CRTAP CRY2 CRYBG3 CS CSDC2 CSNK2A1 CSRNP3 CSTF1 CSTF2 CTC1 CTDP1 CTDSPL CTDSPL2 CTIF CTNNA1 CTNNAL1 CTNND2 CTPS1 CTPS2 CTSB CUL3 CUL4A CUL5 CUX1 CXCR6 CYB561D1 CYB5R3 CYP24A1 CYP27C1 CYP2R1 CYP2U1 CZIB DAAM2 DAD1 DAPK1 DAZAP1 DBN1 DCAF17 DCAF4 DCAF5 DCAF7 DCAF8 DCAKD DCBLD2 DCC DCK DCP2 DCTN2 DCTN5 DCUN1D3 DDAH1 DDX17 DDX18 DDX3X DDX3Y DDX5 DDX6 DEAF1 DEF8 DEGS1 DENND11 DENND1B DENND6A DEPDC1 DEPTOR DGAT2 DGKH DGKZ DHCR7 DHX40 DHX57 DHX9 DIABLO DIAPH1 DICER1 DIP2A DIS3L2 DISC1 DKK2 DLG1 DLG5 DMTF1 DMXL2 DNA2 DNAAF11 DNAH9 DNAJA4 DNAJB4 DNAJB9 DNAJC10 DNAJC11 DNAJC2 DNAJC28 DNAJC6 DNAL1 DNALI1 DNHD1 DNMT1 DNMT3A DNPEP DNTTIP2 DOCK10 DOCK9 DOK1 DOK2 DPH5 DPM2 DPY19L1 DPY19L4 DPYSL2 DPYSL3 DSC3 DSN1 DST DTX3L DUSP1 DUSP18 DUT DVL3 DYNC1LI2 DYNC2H1 E2F1 E2F2 E2F3 E2F6 E2F8 EARS2 EBP ECHDC1 EDEM3 EDN1 EEF1A1 EEF1D EEF1G EEF2 EEIG1 EEIG2 EFCAB14 EFHD2 EFNA1 EFNB2 EFR3A EFTUD2 EGFR EGR3 EHD1 EID2B EIF2A EIF2B1 EIF2B5 EIF2S3 EIF3C EIF3E EIF3J EIF4A2 EIF4A3 EIF4E2 EIF4EBP2 EIF4G1 EIF4G2 EIF4G3 ELAVL1 ELAVL2 ELL2 ELMOD2 ELOVL5 ELOVL6 EMB EMC7 EMILIN2 EMP2 ENPP4 ENPP5 ENTHD1 EOGT EOLA2 EPB41L1 EPC1 EPHA4 EPHA7 EPHB2 EPN2 EPS15 ERBB4 ERCC4 ERLIN1 ERMP1 ERN1 ERO1B ERRFI1 ESPL1 ESR1 ESYT1 ETFA ETNK1 ETS2 ETV1 ETV3 EVI5L EWSR1 EXOC7 EXPH5 EXT1 EZH2 EZR F2R F3 FADS1 FADS2 FAM120C FAM13B FAM13C FAM161B FAM171A2 FAM217B FAM222B FAM241A FAM3C FAM43A FAM76A FARSA FAS FAT1 FBLIM1 FBN2 FBP1 FBXL20 FBXL3 FBXL4 FBXL5 FBXO10 FBXO28 FBXO41 FBXO48 FBXO8 FBXW2 FCGR2B FEM1C FEN1 FERMT2 FERRY3 FGF1 FGF2 FIGN FKBP10 FKBP15 FKBP1A FKBP5 FKBP8 FLNA FLNB FMC1-LUC7L2 FMNL3 FMO4 FN1 FN3KRP FNBP4 FNDC3A FNDC3B FNIP1 FOLR1 FOXA1 FOXE1 FOXG1 FOXJ3 FOXK1 FOXK2 FOXN2 FOXO1 FOXO3 FOXP1 FOXQ1 FPR1 FRMD4A FRMD6 FRS2 FSHR FUBP1 FXN FXR1 FXR2 FYCO1 FYRD1 FZD6 FZD9 G2E3 G3BP2 G6PC1 GAB2 GABPA GABPB1 GADD45GIP1 GAK GALNT18 GALNT4 GAPDH GASK1B GATAD2B GBF1 GBP6 GCH1 GCN1 GDAP2 GDE1 GDNF GET3 GFPT1 GGA2 GGA3 GGPS1 GHITM GIGYF1 GINS1 GIT2 GJA1 GLCE GLDN GLG1 GLI2 GLIS3 GLMN GLO1 GLRX5 GLUL GMDS GMFB GNA12 GNAI2 GNAS GNAT1 GNB1 GNB4 GNG5 GNG7 GNL1 GNPTAB GOLGA3 GOLGA4 GOLGB1 GOLPH3L GORASP2 GP5 GPAM GPBP1 GPBP1L1 GPM6A GPM6B GPN1 GPR137B GPR137C GPR157 GPRC5B GPX8 GRB10 GRK6 GRPEL2 GRSF1 GRWD1 GSKIP GSPT1 GTF2I GTF3C1 GTF3C5 GXYLT1 H1-0 H1-3 H2AX H2BC12 H2BC18 H2BC21 H2BC5 H3C2 H3C6 H4C14 H4C15 H4C4 HADHB HAND1 HARBI1 HAS2 HASPIN HBP1 HBS1L HCFC2 HDAC4 HDAC5 HDAC8 HDGF HDLBP HEATR1 HECTD2 HECW2 HERC1 HERPUD1 HFM1 HIC1 HIF1A HIPK2 HIPK3 HIVEP3 HJURP HLA-A HLA-E HLCS HMGA1 HMGA2 HMGB1 HMGB2 HMGCS1 HMGN2 HMGXB4 HNRNPA0 HNRNPA1 HNRNPA1L2 HNRNPA2B1 HNRNPA3 HNRNPDL HNRNPF HNRNPR HNRNPU HNRNPUL1 HOMER1 HOXA5 HOXA6 HOXA9 HOXB3 HOXB4 HOXC4 HP1BP3 HPRT1 HPS4 HRAS HS3ST5 HS6ST2 HSF2 HSP90B1 HSPD1 HSPG2 HTR7 HUWE1 IAPP IARS1 ICA1L ICMT ICOSLG ID4 IDNK IER2 IER3IP1 IFFO2 IFNAR2 IFNLR1 IFT56 IGDCC4 IGF1 IGF1R IGF2 IGF2BP1 IGF2BP2 IGF2BP3 IGF2R IGHMBP2 IKBIP IKBKB IKZF1 IKZF2 IKZF3 IKZF5 IL6 IL7 ILKAP IMMP2L IMPA1 IMPDH1 IMPDH2 IMPG1 INA ING4 INHBA INO80 INTS1 INTS12 INTS7 IPO5 IPO7 IPO8 IPO9 IQGAP1 IRAK4 IRF2 IRGQ IRS4 ITGA2 ITGA3 ITGAV ITGB1 ITGB3 ITGB8 ITM2B ITM2C ITPK1 ITPR1 IVD IWS1 JARID2 JAZF1 JCAD JMY JPH4 KANSL1 KAT2B KATNAL1 KBTBD2 KCND3 KCNJ2 KCNK6 KCNMA1 KCTD1 KCTD10 KCTD21 KDELR2 KDM5A KDM6A KDM6B KDM7A KHDC4 KIAA0319L KIAA0408 KIAA0930 KIAA1191 KIAA1328 KIAA1549 KIF13A KIF15 KIF21A KIF21B KIF27 KIF3A KIF5C KIRREL3 KIT KITLG KLF10 KLF12 KLF13 KLF15 KLF9 KLHDC2 KLHDC8B KLHL11 KLHL12 KLHL13 KLHL15 KLHL2 KLHL20 KLHL21 KLHL3 KLHL31 KLHL42 KLRD1 KMT2A KMT2D KMT5A KPNA1 KPNA5 KPNA6 KRAS KREMEN1 KRT5 KRTAP19-1 KSR1 KSR2 L3MBTL1 LAMA2 LAMB3 LAMTOR1 LANCL1 LANCL2 LARGE1 LARP1 LARP4B LARS1 LASP1 LCLAT1 LCOR LDLR LEF1 LEFTY1 LEPROT LGR4 LHFPL2 LILRB4 LIMA1 LIMD2 LIN28A LIN54 LIN9 LIX1L LMLN LMNA LMNB1 LMNB2 LNPEP LOC728392 LONRF1 LOXL2 LRIG1 LRIG3 LRRC20 LRRC28 LRRC37A2 LRRC41 LRRC42 LRRC58 LRRFIP1 LTA4H LTBP4 LUC7L2 LYN LYPD6B LYRM2 LZIC MACF1 MAD2L1 MAFG MAGED4B MALT1 MAML2 MANBAL MAOB MAP2K3 MAP2K7 MAP3K1 MAP3K11 MAP3K14 MAP3K5 MAP3K9 MAP7D1 MAPK1 MAPK11 MAPK13 MAPK14 MAPK6 MARCKS MAT2A MATCAP2 MATR3 MAVS MAX MB21D2 MBD1 MBD2 MBD3 MBD4 MBNL1 MBNL2 MBNL3 MBOAT2 MCC MCF2L2 MCM3AP MCM4 MCM5 MCMBP MCOLN2 MCRIP2 MDC1 MDM2 MDM4 MEA1 MECP2 MED12L MED13L MED28 MEF2A MEF2D MEIS1 MEIS2 MEPCE MEPE MESD MET METTL16 METTL6 METTL8 MFAP3 MFF MFN2 MFSD6 MFSD8 MIB1 MICOS10 MID1 MID1IP1 MIDEAS MIEF1 MIER1 MIGA1 MIGA2 MITF MKI67 MLEC MLLT10 MLX MMGT1 MMP16 MNT MOB1B MOB4 MORC2 MPL MPRIP MRPL12 MRPL13 MRPL15 MRPL17 MRPL35 MRPL43 MRPL51 MRPS18A MRPS2 MRPS27 MRS2 MRTFB MSANTD4 MSC MSI2 MSL1 MSL3 MSMO1 MT-ATP6 MT-CO1 MT-CO2 MT-ND1 MT-ND2 MT-ND5 MTA2 MTCH1 MTF2 MTFR1L MTHFD1 MTHFD1L MTMR10 MTMR12 MTMR3 MTMR4 MTMR6 MTNAP1 MTOR MTPAP MTR MTUS1 MTX3 MXD1 MXD3 MYC MYCN MYLIP MYO10 MYO1D MYO5B MYO9A MYORG MYRF MYSM1 NAA15 NAA20 NAA30 NAA35 NACC1 NACC2 NAMPT NANP NAP1L1 NAPB NAPRT NAV1 NBEA NCBP1 NCKIPSD NCOA2 NCOA3 NCOA4 NCOA6 NDRG1 NDUFA6 NDUFAF3 NDUFAF7 NDUFS1 NDUFS2 NDUFS3 NECTIN2 NEDD9 NEFM NELFE NEMP1 NEO1 NEU3 NF1 NF2 NFAM1 NFATC2IP NFATC3 NFE2L1 NFIA NFIB NFKB1 NGF NHLRC2 NHLRC3 NHP2 NHSL1 NHSL3 NICN1 NID2 NIPA1 NIPA2 NIPBL NKAPD1 NKIRAS2 NLRC5 NME4 NMRAL1 NOA1 NOL9 NOLC1 NOM1 NOSIP NPC1 NPEPL1 NPLOC4 NPM3 NPTN NPTX1 NR1I2 NR3C1 NR4A2 NR6A1 NRAS NRBF2 NRBP1 NRIP1 NRP1 NSD1 NSF NTAQ1 NUAK2 NUBP1 NUCB2 NUCKS1 NUDT4 NUDT5 NUFIP2 NUP155 NUP210 NUP214 NUP42 NUP54 NUP58 NUP93 NUS1 OBI1 OCRL ODC1 ODF4 OIP5 OLIG2 ONECUT2 OPA3 OPHN1 OPRL1 OR2A4 ORAI2 ORAI3 OSBP OSBPL3 OSER1 OTUD1 OTUD4 OTUD7B OTULIN OTULINL OXNAD1 P2RX7 P2RY1 P3H4 PABPC4 PABPC4L PACS1 PADI3 PAFAH1B1 PAFAH1B2 PAFAH2 PAICS PAIP2 PAK1 PAK2 PALD1 PALLD PALM2AKAP2 PAM PANK3 PAPSS2 PAQR5 PARD3 PARD6B PARP15 PARP16 PARP4 PATL1 PAWR PAX6 PAXBP1 PCBP2 PCDH10 PCDH9 PCGF3 PCIF1 PCLAF PCMTD2 PCNA PCNP PDCD4 PDCD6 PDE12 PDE4A PDE4D PDE4DIP PDE6D PDGFRA PDIA4 PDIA6 PDIK1L PDLIM7 PDP2 PDRG1 PDS5A PDZD8 PEBP1 PEDS1 PEDS1-UBE2V1 PEG10 PELP1 PER1 PEX11B PEX14 PFKFB2 PFN1 PFN2 PGAP2 PGCKA1 PGK1 PGM2L1 PGPEP1 PGRMC1 PHACTR2 PHACTR4 PHB2 PHC2 PHC3 PHF13 PHF19 PHF6 PHIP PHLDA3 PHLPP1 PHTF2 PI4KA PI4KB PIAS3 PIGM PIGN PIGS PIK3C2B PIK3R1 PIK3R3 PIKFYVE PIP4K2A PIP4K2B PISD PITRM1 PKM PKMYT1 PKNOX1 PKP4 PLA2G2F PLAAT5 PLAGL2 PLAU PLCG2 PLEKHA3 PLEKHA5 PLEKHF2 PLEKHG2 PLEKHO1 PLOD1 PLS3 PLSCR1 PLXNC1 PLXND1 PM20D2 PMAIP1 PMPCA PMPCB PNISR PNPLA8 PNPO PNRC1 POC1B-GALNT4 POFUT3 POFUT4 POGK POGZ POLI POLM POLR1A POLR1B POLR2A POLR2D POLR3D POM121 PON2 POPDC1 POTED POTEM POU2F1 POU2F2 POU3F2 PPARA PPARD PPARG PPIA PPM1A PPP1CB PPP1CC PPP1R15A PPP1R15B PPP1R21 PPP1R37 PPP2CB PPP2R2A PPP2R5E PPP3R1 PPP6C PPP6R1 PPTC7 PRDM1 PRDX3 PREB PRELID1 PRICKLE2 PRIM2 PRKAA1 PRKACA PRKACB PRKAG1 PRKAR1B PRKCA PRKCH PRKD3 PRKDC PRKG1 PRKN PRLR PRMT5 PRORP PROSER3 PRPF8 PRR14L PRRC2A PRRC2C PRRG4 PRSS22 PRUNE1 PRUNE2 PSAP PSAT1 PSD3 PSMA2 PSMB5 PSMC1 PSME3 PSME4 PTBP2 PTCD2 PTCH1 PTCHD1 PTEN PTGES2 PTGFRN PTK7 PTP4A1 PTP4A2 PTPDC1 PTPN11 PTPN14 PTPRB PTPRG PTPRK PTPRN2 PUF60 PUM2 PURB PURG PUS7L PXDC1 PYGO1 QDPR QKI QRICH1 RAB11FIP4 RAB13 RAB14 RAB15 RAB18 RAB19 RAB1A RAB21 RAB23 RAB2B RAB30 RAB32 RAB34 RAB40C RAB5A RAB5B RAB5C RAB8B RABAC1 RABL2A RABL2B RAC1 RACGAP1 RACK1 RAD18 RAD21 RAD51AP1 RAF1 RAI14 RAN RANBP2 RANBP3 RANBP6 RAP1A RAP1B RAP2C RAPGEF2 RAPGEF4 RAPGEF6 RARA RARS2 RASA1 RASA4 RASEF RASSF2 RASSF3 RASSF5 RAVER1 RAVER2 RBBP8 RBBP9 RBFOX2 RBM12B RBM18 RBM20 RBM25 RBM27 RBM38 RBM4 RBM4B RBM5 RBM6 RBMXL1 RBPJ RC3H1 RCBTB1 RCHY1 RCOR1 RDH10 RDX REEP3 REEP5 REL RELCH REPS1 REST RET REV3L REXO2 RFC1 RFC2 RFT1 RFWD3 RFX5 RFXAP RGL1 RGS5 RHBDD1 RHD RHOA RHOB RHOH RHOQ RICTOR RIGI RIMKLB RIMS2 RIOK3 RIPOR1 RIT1 RITA1 RLIM RNF10 RNF11 RNF111 RNF138 RNF144B RNF146 RNF157 RNF167 RNF170 RNF216 RNF38 RNF4 RNF44 RNFT1 RNLS RNMT RNPS1 ROBO1 RORA RPF2 RPL12 RPL15 RPL21 RPL3 RPL30 RPL35 RPL35A RPL4 RPL7A RPL8 RPL9 RPP14 RPP25 RPS10 RPS13 RPS15A RPS16 RPS18 RPS24 RPS25 RPS3A RPS4X RPS4Y1 RPS6KA3 RPS6KA5 RPSA RRAD RRAGD RRAS2 RREB1 RRM1 RRM2 RS1 RSBN1 RSF1 RSL1D1 RTCA RTL8A RTTN RUBCN RUNX1 RUNX2 RUNX3 RWDD1 S100A11 S100A7A S100PBP S1PR2 SACK1D SACK1E SACK1G SACS SALL3 SAMD4B SAMD8 SAMTOR SAP130 SAR1A SARM1 SASS6 SATB1 SATB2 SBF2 SBNO1 SCAPER SCARB2 SCD SCRN1 SDC3 SDC4 SDE2 SDF4 SDHA SDR42E1 SEC16A SEC24A SEC24B SEC31A SEC61A1 SEC63 SECISBP2L SEL1L SEL1L3 SEMA3D SEMA3G SEMA4C SEMA4D SEMA5A SEPHS1 SEPHS2 SERBP1 SERINC3 SERPINB6 SERTAD3 SESN1 SESN2 SESN3 SETBP1 SETD5 SETD7 SETX SF1 SF3A1 SF3B1 SF3B3 SFMBT2 SFPQ SFRP2 SFSWAP SFT2D2 SFTPA1 SGK1 SGPL1 SH3BP1 SH3GL1 SH3KBP1 SHC1 SHC3 SHCBP1 SHISA9 SHISAL1 SHMT1 SHMT2 SHOC2 SHROOM2 SIAH2 SIK1 SIK2 SIKE1 SIN3A SIPA1L1 SIRT6 SIVA1 SIX4 SKA3 SKIL SLAIN2 SLC10A7 SLC11A2 SLC12A7 SLC16A1 SLC16A9 SLC19A3 SLC1A5 SLC20A1 SLC20A2 SLC25A12 SLC25A15 SLC25A28 SLC25A36 SLC25A37 SLC25A46 SLC27A1 SLC2A3 SLC30A5 SLC30A7 SLC35A4 SLC35C1 SLC35D4 SLC35E2B SLC35F5 SLC35F6 SLC35G2 SLC35H1 SLC36A1 SLC37A1 SLC38A1 SLC38A2 SLC38A7 SLC39A10 SLC39A14 SLC39A6 SLC39A9 SLC43A3 SLC45A3 SLC46A1 SLC48A1 SLC5A6 SLC6A8 SLC71A2 SLC7A11 SLC7A14 SLC9A1 SLC9A6 SLFN12L SMAD2 SMAD3 SMAD4 SMAD5 SMAD7 SMARCA2 SMARCAD1 SMARCB1 SMC1A SMCHD1 SMCR8 SMG1 SMG7 SMO SMOC1 SMOX SMPDL3B SMYD2 SMYD3 SNAI2 SNAP23 SNAPIN SNRK SNRPB SNRPC SNRPD3 SNTB1 SNX17 SNX2 SNX4 SNX5 SNX6 SOCS1 SOCS3 SOD2 SON SORT1 SOST SOX11 SOX12 SOX4 SOX6 SP1 SP100 SP3 SPAG9 SPART SPATA2 SPATS2 SPINT2 SPIRE1 SPOCD1 SPOP SPOPL SPPL3 SPTBN1 SPTSSA SQSTM1 SRA1 SREBF2 SREK1 SREK1IP1 SRP68 SRRM4 SRRT SRSF10 SRSF11 SRSF2 SRSF6 SRSF9 SS18 SSH1 SSR1 SSR2 ST3GAL2 ST6GAL1 STAM2 STARD4 STAT2 STAT5B STAU1 STIP1 STK11IP STK16 STK24 STK38 STK4 STON2 STOX2 STRN STRN4 STS STT3A STX12 STX16 STX6 STXBP2 SULF2 SULT1B1 SUMF2 SUMO1 SUOX SUPT16H SUPT7L SURF4 SUSD4 SUZ12 SV2A SYNJ2BP SYNM SYNPR SYPL1 SYT11 SYVN1 SZRD1 TAB2 TAF1B TAF4 TAF5 TAF5L TAF9B TAOK1 TARS1 TBC1D19 TBC1D3C TBPL1 TCEA2 TCERG1 TCF7L2 TCIM TCOF1 TCP1 TCP11L2 TENT2 TENT4A TENT5C TERF2 TEX9 TF TFAM TFAP2A TFB1M TFDP2 TFF1 TFIP11 TFRC TGFB3 TGFBR1 TGFBR2 TGFBR3 TGFBRAP1 TGIF1 TGOLN2 THBS1 THBS2 THEM6 THOC2 THRA THTPA THUMPD1 THYN1 TIMELESS TIMM10B TLE3 TLN1 TLR2 TLR3 TM4SF1 TMBIM6 TMCO1 TMCO6 TMED5 TMED7 TMEM101 TMEM106B TMEM117 TMEM138 TMEM14A TMEM165 TMEM167B TMEM222 TMEM245 TMEM259 TMEM39A TMEM64 TMEM87A TMEM9B TMOD3 TMPRSS3 TMTC1 TMTC3 TMUB2 TMX2 TNF TNFAIP3 TNFRSF10B TNFRSF11A TNFRSF12A TNFRSF1B TNFSF11 TNFSF9 TNIP1 TNIP2 TNKS TNKS2 TNPO1 TNPO2 TNRC18 TNRC6A TNRC6B TNRC6C TOB1 TOMM20 TOP2A TOR1B TP53 TP53INP1 TP53RK TPD52 TPM3 TPM4 TPR TRA2B TRAF7 TRAK2 TRAM1 TRAM2 TRAPPC1 TRIAP1 TRIM33 TRIM37 TRIM39 TRIM5 TRIM65 TRIM71 TRIO TRMO TRMT112 TRPC3 TRPS1 TRRAP TSC22D2 TSC22D3 TSLIG1 TSPAN1 TSPAN14 TSPAN18 TSPAN3 TSPOAP1 TSPYL1 TSR1 TTC21B TTC22 TTC33 TTI1 TTK TTLL12 TTYH3 TUBB2A TUBB4B TULP3 TUSC2 TUT1 TWF1 TWIST1 TXLNA TXLNG TXNDC15 TXNIP UBA6 UBAP2 UBAP2L UBB UBC UBE2A UBE2D2 UBE2D3 UBE2D4 UBE2G1 UBE2G2 UBE2H UBE2Q1 UBE2V1 UBE2W UBE3C UBL3 UBL5 UBN2 UBOX5 UBP1 UBQLN1 UBQLN4 UBR7 UBTD2 UBXN2B UCHL1 UCK2 UCP1 UGGT2 UGP2 UHRF1 UHRF2 UNC5B UNK UPP2 UQCC6 USP13 USP14 USP22 USP34 USP37 USP38 USP47 USP48 USP8 UTP14C UTP4 VAMP1 VAMP3 VANGL1 VAT1 VAV2 VCAN VCF1 VCL VCP VDR VEGFC VEZF1 VGLL4 VMA21 VOPP1 VPS18 VPS26C VPS37A VPS37B VPS4A VPS4B VPS52 VPS53 WAC WARS1 WASF2 WASF3 WASL WBP2 WBP4 WDFY3 WDHD1 WDR1 WDR17 WDR20 WDR26 WDR45B WDR46 WDR6 WIPF2 WIPI2 WNK1 WNK3 WNT10A WNT5A WNT7B WWP2 WWTR1 XIAP XKR6 XPO4 XPO5 XPR1 XRRA1 XYLT2 YAE1 YAF2 YBX3 YOD1 YRDC YTHDF1 YTHDF3 YWHAB YWHAZ YY1 ZBTB18 ZBTB24 ZBTB35 ZBTB37 ZBTB4 ZBTB41 ZBTB47 ZBTB5 ZBTB7B ZBTB9 ZC3H13 ZC3H18 ZC3H4 ZC3H8 ZC3HAV1L ZCCHC14 ZCCHC3 ZCCHC7 ZCCHC9 ZDHHC18 ZDHHC7 ZEB1 ZFAND4 ZFAND5 ZFAT ZFHX3 ZFP36L1 ZFP36L2 ZFP69B ZFP91 ZFX ZFYVE26 ZFYVE9 ZIC5 ZIK1 ZKSCAN8 ZMAT3 ZMYM1 ZMYM3 ZMYND11 ZMYND8 ZNF107 ZNF12 ZNF121 ZNF132 ZNF134 ZNF138 ZNF148 ZNF154 ZNF169 ZNF180 ZNF200 ZNF217 ZNF226 ZNF253 ZNF254 ZNF256 ZNF260 ZNF264 ZNF266 ZNF28 ZNF281 ZNF3 ZNF317 ZNF326 ZNF33A ZNF354C ZNF367 ZNF37A ZNF407 ZNF41 ZNF417 ZNF426 ZNF439 ZNF440 ZNF443 ZNF460 ZNF487 ZNF496 ZNF500 ZNF507 ZNF526 ZNF544 ZNF555 ZNF556 ZNF566 ZNF567 ZNF578 ZNF579 ZNF584 ZNF585B ZNF587 ZNF594 ZNF608 ZNF609 ZNF611 ZNF618 ZNF629 ZNF644 ZNF652 ZNF660 ZNF667 ZNF669 ZNF670 ZNF675 ZNF678 ZNF680 ZNF699 ZNF703 ZNF707 ZNF708 ZNF711 ZNF721 ZNF736 ZNF738 ZNF746 ZNF770 ZNF772 ZNF774 ZNF776 ZNF780A ZNF780B ZNF791 ZNF799 ZNF8 ZNF800 ZNF813 ZNF827 ZNF844 ZNRF3 ZSCAN5A ZSWIM6 ZWINT ZXDA ZXDC ZZEF1
Column: 40104_2024_1008_MOESM4_ESM.xlsx-MiRTarBase_EXCL_OF-EVS-Unnamed_4

Genes (235): ABLIM1 ABT1 ACTB ACVR1B ADIPOR2 AKAP8 ALDH7A1 ANKRD46 AREL1 ARG2 ARID3A ARID3B ARL8B ARRDC3 ASCC3 ASPM ASPNAT ATG9A ATP2A2 ATP6V1F ATP6V1G1 ATXN2L ATXN7L3B AURKA AURKB BACH1 BAZ2A BCAT1 BCL2 BCL2L11 BCOR BEND4 BPTF CALU CAMK2D CBX5 CCNB2 CCND1 CCND2 CCNG1 CDC34 CDK6 CDKN1A CDV3 CEP170B CFL2 CLDN12 CNBP CNOT9 CNTRL COIL COX14 CRY2 CRYBG3 CS CTDP1 CTPS1 CYP2R1 DEGS1 DIABLO DICER1 DNAJC6 DUSP1 E2F6 ECHDC1 EDEM3 EDN1 EEF2 EIF3C EIF4G2 EPHA4 ESPL1 F2R FAM222B FAM43A FARSA FIGN FMNL3 FNDC3A FOXA1 GBF1 GGA3 GNG5 GOLGA4 GP5 GPN1 GRPEL2 GTF3C1 H4C4 HAND1 HMGA2 HNRNPUL1 HUWE1 IARS1 IGDCC4 IGF1R IGF2 IGF2BP1 IGF2BP3 IGFBP5 IPO9 JARID2 KDM6B KMT2D KPNA5 KPNA6 LARP1 LILRB4 LRIG3 LRRC20 LRRC42 MAP3K1 MAPK6 MCM3AP MDM4 MED13L MED28 MIB1 MIEF1 MLLT10 MRPS2 MTUS1 MYO9A NAA20 NAA30 NAP1L1 NDUFS2 NF2 NHLRC3 NME4 NOLC1 NPTX1 NR6A1 NRAS NUP58 ONECUT2 OTUD4 PALD1 PCGF3 PCIF1 PDE12 PDE4DIP PDZD8 PEG10 PEX11B PEX14 PGRMC1 PHF6 PLEKHO1 PLXND1 PM20D2 PMAIP1 PNRC1 POFUT3 POLR2D POLR3D POU3F2 PPP1R15B PRDM1 PREB PROSER3 PSMA2 PTGES2 RAB40C RANBP2 RBFOX2 RBM12B RDX RNF44 RNFT1 RPL30 RPL9 RPS15A RPSA RRM2 S100PBP SACK1G SALL3 SAMD4B SEMA4C SESN1 SESN2 SESN3 SFSWAP SIK1 SLC10A7 SLC35A4 SLC35C1 SLC5A6 SMC1A SNRPC SNX2 SP1 STK4 SUOX SURF4 TAB2 TAF5L TCERG1 TGFBR3 TGOLN2 THBS1 TMTC3 TNFRSF10B TNFSF9 TRIM71 TRIO TRRAP TSC22D2 TSPAN3 TTC22 TUSC2 UBAP2 UBOX5 USP14 VAV2 VCF1 VCL VGLL4 WASL WIPI2 YOD1 YWHAZ ZBTB5 ZCCHC9 ZFP36L1 ZNF200 ZNF264 ZNF460 ZNF555 ZNF566 ZNF629 ZNF644 ZNF799 ZNF8
Column: 40104_2024_1008_MOESM4_ESM.xlsx-Common_element_EXCL_OF-EVS-Unnamed_1

Genes (1602): ABCA2 ABCC10 ABCC5 ABCC8 ABCF1 ABCF2 ABHD18 ABI1 ABL1 ABL2 ACAD9 ACBD5 ACE ACLY ACOX1 ACSL4 ACTA2 ACTG1 ACTN4 ACTR3 ACVR1C ACVR2B ADAM12 ADAM9 ADAMTS1 ADAMTS5 ADCY9 ADNP ADRB2 ADRM1 AEN AFAP1L1 AFDN AGAP1 AGAP3 AHNAK AKAP10 AKIRIN1 AKR1A1 ALAS1 ALDH1L2 ALDOA ALG3 ALG8 ALOX5 AMMECR1L AMOT ANAPC13 ANAPC5 ANGPTL2 ANKFY1 ANKHD1-EIF4EBP3 ANKLE2 ANKMY2 ANKRD13B ANKRD52 ANP32A ANP32B ANP32E ANPEP AP1B1 AP1M1 AP2A1 AP3M1 AP5M1 APAF1 APBA2 API5 APLN APPBP2 ARCN1 ARF4 ARF6 ARHGAP27 ARHGAP28 ARHGDIA ARHGEF15 ARHGEF17 ARHGEF7 ARID1A ARID1B ARID5B ARK2C ARL2BP ARL4C ARL4D ARL5A ARL5B ARL6IP1 ARNT2 ARPC2 ARPP19 ARRB1 ASAP1 ASB6 ASCC2 ASF1B ASH1L ASXL1 ASXL2 ATF4 ATG16L1 ATP11C ATP13A3 ATP1B3 ATP5F1B ATP5PO ATP6V0E1 ATP6V1A ATP6V1C1 ATP8B3 ATPAF1 ATXN1 AXIN1 B3GNT5 B4GALT1 B4GALT5 B4GALT6 BACC1 BAHD1 BAZ1A BBX BCCIP BCL2L13 BCL9L BICC1 BIRC2 BIRC3 BLM BLOC1S1 BLVRB BMP4 BMP5 BMP6 BORCS8 BPNT2 BRAF BRD3 BRF2 BRMS1L BRWD1 BTBD7 BTG2 BTN2A1 C10orf88 C18orf32 C1D C1QBP C1orf21 C1orf226 C3orf38 C5orf22 C5orf24 C6orf120 C6orf136 C8orf58 C9orf40 CAB39 CABIN1 CABLES1 CAD CALD1 CALM1 CALM3 CAND1 CAPRIN1 CAPRIN2 CARM1 CASP8AP2 CAV1 CAV2 CBL CBX2 CBX4 CCDC50 CCDC71L CCER2 CCL7 CCNA2 CCNE2 CCNJ CCNJL CCNY CCT3 CD164 CD46 CD80 CD81 CDC27 CDC42EP2 CDC42EP4 CDC42SE1 CDCA4 CDCA7L CDCA8 CDH26 CDH5 CDIP1 CDK13 CDK16 CDK2 CDK4 CDK9 CDKN1B CDT1 CELSR3 CEMIP CEMIP2 CENPA CENPQ CEP290 CEP44 CEP97 CERCAM CERK CERS2 CHD1 CHD3 CHD5 CHD6 CHD7 CHERP CHML CHPF2 CHST3 CHTF18 CKAP4 CKB CLDND1 CLINT1 CLN6 CLPTM1 CLTC CLUH CMAS CMIP CMKLR1 CNIH1 CNKSR3 CNOT1 CNOT11 CNOT4 CNOT6 CNOT7 COA7 COL15A1 COL18A1 COL1A1 COL1A2 COL27A1 COL3A1 COL4A1 COL4A2 COPA COPB2 COPS3 COPS6 COQ10B CORO1C COTL1 COX7A2L COX8A CPD CPEB4 CPSF1 CPSF7 CRAMP1 CREB3L2 CREBBP CRK CRKL CRLF3 CSK CSNK1E CSNK1G3 CSRNP2 CTDNEP1 CTDSPL CTNNA1 CTPS2 CTSA CTSB CTSZ CUEDC2 CUL2 CXXC5 CYC1 CYRIB DAG1 DAXX DCAF7 DCP2 DCPH1 DCUN1D2 DDB1 DDHD1 DDOST DDX17 DDX24 DDX3X DDX6 DEDD DENND6A DGCR2 DHPS DHTKD1 DHX30 DHX33 DHX34 DIP2B DIS3L DLAT DLC1 DLGAP4 DMKN DMWD DNAJA2 DNAJB11 DNAJC11 DNAJC21 DNAJC27 DNASE1 DNM2 DNMT1 DOCK4 DOK3 DOT1L DPF2 DPH3 DPM2 DPYSL5 DROSHA DSG2 DST DUSP10 DUSP18 DUSP2 DUSP22 DUSP3 DUSP4 DUSP5 DYNC1H1 DYNC1LI2 DYRK2 E2F4 E2F5 ECE1 ECE2 EDEM2 EEA1 EEF2K EFTUD2 EGLN1 EGLN2 EGR1 EHD1 EHMT1 EIF1 EIF1AD EIF1AX EIF2AK1 EIF2AK4 EIF2S3 EIF3D EIF3F EIF4E2 EIF4EBP1 EIF4EBP2 EIF4G1 EIF4H ELAVL1 ELK4 ELL ELL2 ELMOD2 EMC1 EMP1 ENO1 ENTREP2 EP400 EPC1 EPG5 EPHA2 EPHA7 ERCC6 ERF ERGIC1 ERGIC2 ERGIC3 ERLIN1 ERO1A ETF1 ETS2 ETV3 EXO1 EXOC4 EXOSC10 EXTL3 EZR FAABTP FADD FADS3 FAM120A FAM13A FAM171B FAM220A FANCM FAR1 FARP2 FAS FASTKD5 FAT1 FAT3 FAXC FBL FBN1 FBXL14 FBXL19 FBXL5 FBXL7 FBXO11 FBXO17 FBXO3 FBXO45 FBXO6 FBXW11 FCHO2 FEM1C FGFR1 FHIP2A FKBP1A FKBP3 FKBP4 FKTN FLAD1 FLCN FLII FLNA FLRT2 FMC1-LUC7L2 FN1 FNIP2 FOSL1 FOXC1 FOXK1 FOXK2 FOXN2 FOXP1 FOXP2 FOXRED1 FRMD4A FRS2 FSTL1 FUCA1 FUS FXR2 FYN FYRD1 FZD2 FZD3 FZD8 G3BP1 GALNT2 GAN GARRE1 GATA6 GATAD2A GATM GBE1 GDAP2 GDE1 GDF11 GDI1 GEMIN4 GFM2 GFOD2 GGA2 GGNBP2 GIGYF1 GIT2 GJC1 GLB1 GLI2 GLMN GLRX3 GLRX5 GLS GMFB GMNN GNA12 GNAI1 GNAI3 GNB1 GNB2 GNL3 GNS GOLT1B GORAB GOSR1 GPATCH8 GPBP1L1 GPCPD1 GPD2 GPHN GPR137C GPR161 GPR180 GPR45 GPR63 GPR85 GPRC5A GRAMD1A GREB1L GRK6 GRPEL1 GSN GSPT1 GSTO1 GTF2B GTF3A GTF3C2 GXYLT1 H1-10 H2AX H2AZ2 H2BC13 H3-3B H6PD HAPSTR1 HCFC2 HCN2 HDAC3 HDLBP HECTD1 HELLS HERC1 HERPUD2 HIC1 HIC2 HIF1AN HIF3A HIPK2 HIVEP2 HMGCS1 HMMR HMOX2 HNRNPA0 HNRNPA2B1 HNRNPF HNRNPH2 HNRNPM HNRNPU HOMER1 HOMER2 HOOK1 HOXA1 HOXA10 HOXA3 HOXA9 HOXB6 HOXB7 HOXC5 HOXC6 HOXC8 HOXD10 HOXD11 HPRT1 HPS3 HS6ST3 HSDL1 HSP90AA1 HSP90B1 HSPA14 HSPA8 HSPH1 HTT ICMT ID1 ID2 IDH1 IFI16 IFI44L IFITM10 IFT122 IFT57 IGDCC3 IGF2BP2 IKZF2 IL6R IMP4 INO80D INPP5F INPPL1 INSR INTS1 INTS14 INTS6L IRAK2 IRGQ IRS2 ISCU IST1 ITGAV ITM2C ITPR3 ITPRID2 ITSN2 JAK1 JAM3 JMJD1C JPT1 JUNB JUP KANK3 KARS1 KAT6A KATNAL1 KBTBD6 KBTBD8 KCNC4 KCNH2 KCNJ2 KCTD12 KCTD5 KDELR1 KDM2A KDM2B KDM5C KDM6A KHSRP KIF18B KIF1C KIF2A KIF5C KIRREL1 KLF10 KLF11 KLF7 KLF9 KLHDC3 KLHL15 KLHL24 KLHL42 KMT2A KMT2B KMT5B KMT5C KPNA2 KTI12 LAMC1 LAMC3 LANCL1 LBR LCLAT1 LCOR LDB1 LDB2 LDHB LDLR LDLRAD3 LEMD3 LEPROT LEPROTL1 LFNG LGALS3BP LHFPL6 LHX1 LIFR LIMD1 LIMS1 LIN28B LIN54 LLGL1 LMBR1L LMNB1 LONP2 LPAR1 LPGAT1 LPIN1 LRBA LRCH2 LRGUK LRIG2 LRP1 LRRC41 LRRC47 LRRC58 LRRC59 LRRC8B LSM8 LTAP1 LUC7L2 LYL1 LYPLA2 LYSMD3 LZTS3 MACC1 MACF1 MACIR MACROH2A2 MAD2L1 MAGI2 MAL2 MAML1 MAML3 MAP1B MAP2K4 MAP3K10 MAP3K2 MAP3K21 MAP3K3 MAP3K9 MAP4 MAPK1 MAPKAP1 MAPKBP1 MAPRE1 MAPRE3 MARCHF7 MARCKS MARCKSL1 MARK3 MARS2 MAST1 MASTL MATR3 MAVS MAZ MBD6 MBNL2 MBTPS1 MBTPS2 MCM3 MCM7 MCRIP2 MDM2 MEAF6 MEAK7 MED11 MED12 MED14 MED19 MED6 MED8 MELK MELTF MEN1 MEX3C MFHAS1 MGA MGAT1 MGAT4A MICAL2 MICB MICU1 MIER3 MIGA1 MKI67 MKRN1 MLEC MMADHC MMP14 MMRN1 MMS22L MOB1A MOB1B MOB3A MORC3 MPHOSPH6 MRGBP MRI1 MRPL17 MRPL22 MRPL58 MRPS16 MRPS9 MSH2 MSH6 MSL2 MSMO1 MSN MT-ATP6 MT-ATP8 MT-CO1 MT-ND5 MTF2 MTHFD2 MTMR12 MTMR14 MTMR2 MTMR9 MTNAP1 MTPN MTR MTRF1 MTUS2 MUC16 MYBL2 MYCBP MYCBP2 MYCN MYDGF MYH15 MYH9 MYO1E MYO1F MYO5A MYO9B NAA50 NAGA NANS NAP1L4 NAPG NARF NAV1 NAV2 NBEAL2 NBPF1 NCAPD2 NCKAP5L NCOA2 NCOA6 NCOA7 NCOR1 NCOR2 NCR3LG1 NDC1 NDST2 NDUFB11 NDUFB4 NDUFV3 NECAB3 NEFL NEK7 NEK9 NELFCD NEMP1 NFAT5 NFE2L1 NFE2L3 NFIA NFIC NIBAN2 NID1 NIPA1 NIPA2 NKRF NLGN2 NLK NME6 NMT1 NNT NOC3L NOD1 NOL4L NOP10 NOTCH2 NOTCH4 NPAT NPEPPS NPR1 NR2C2 NR2F2 NR4A1 NR4A2 NRARP NRBF2 NRF1 NRP1 NSRP1 NT5C2 NTPCR NUCKS1 NUDT16 NUFIP2 NUMA1 NUP153 NUP160 NUP62 NWD1 NXF1 ODC1 OR2AG1 ORMDL3 OS9 OSBP2 OSGEPL1 OSTC OSTF1 OTUD3 OTUD7B OXA1L OXR1 OXSR1 P2RX4 P3H1 P4HA2 PA2G4 PAAF1 PAFAH1B1 PAFAH1B2 PAG1 PAGR1 PALB2 PAN3 PANK2 PAPOLA PAPPA PARD3 PARG PARP1 PARS2 PARVB PATL1 PAX3 PAXX PBRM1 PBX2 PBX3 PCDH1 PCDH18 PCDH7 PCDHAC2 PCM1 PCNA PCNP PCNX3 PCSK6 PCTP PCYT2 PDCD4 PDHX PDIA3 PDPR PDS5A PEDS1-UBE2V1 PEX1 PFKFB3 PFKL PFN1 PGAP6 PGM3 PGPEP1 PGS1 PHACTR2 PHAF1 PHB2 PHC2 PHC3 PHF1 PHF10 PHF19 PHF8 PHLDB2 PI4KB PIAS1 PIEZO1 PIEZO2 PIGM PIGT PIM1 PIP4K2C PKD1 PKN3 PLAG1 PLAGL1 PLCB3 PLCB4 PLCXD1 PLD3 PLEC PLEKHA8 PLK2 PLOD2 PLS3 PLXNA2 PNKD PNMA2 PNP PNPLA8 PNPO POFUT4 POGK POGZ POLD3 POLL POLQ POLR2A POLR2B POLR3A POM121C POMK POPDC1 POU2F1 PPIF PPP1CA PPP1R12A PPP1R18 PPP2CA PPP2R5A PPP2R5C PPP2R5D PPP4C PPP6R3 PRDM2 PRDM4 PRDM5 PREX1 PRKAA1 PRKAA2 PRKAB2 PRKAR1B PRKDC PRMT1 PRMT2IP PROSER1 PRPF31 PRPF38B PRPF8 PRRC2A PRRC2B PRTG PSMB2 PSMB3 PSMB7 PSMC3IP PSMC4 PSMC6 PSMD11 PSMD14 PSMD8 PSME4 PTCHD1 PTGR3 PTGS2 PTOV1 PTP4A2 PTPN14 PTPN23 PTPN4 PTPN6 PTPRB PTPRU PTTG1IP PURA PUS1 PVR PWWP2A PXK PXN PXT1 PYGB QNG1 RAB11A RAB11FIP2 RAB21 RAB3GAP2 RAB4A RAB5C RAB5IF RABEP1 RAC1 RAE1 RALGAPA2 RALY RAP1GDS1 RAP2A RAP2C RAPGEF2 RB1 RB1CC1 RBBP6 RBL2 RBM10 RBM11 RBM19 RBM27 RBM48 RBM4B RBMS1 RBMS2 RBMX RBPJ RBPMS RBSN RC3H2 RDH10 REL REST REV3L RFC5 RFK RFTN1 RFX1 RFX7 RGMB RGS16 RGS17 RGS3 RHBDF2 RHOB RHOBTB2 RHOBTB3 RHOG RIC1 RICTOR RIIAD1 RIMKLA RIMOC1 RIOK1 RIOK2 RIOX1 RNASEH2B RNF111 RNF145 RNF149 RNF167 RNF213 RNF217 RNF26 RNF41 RNF6 RNF8 RNGTT RNMT RNPS1 ROBO4 RORA RPAP1 RPL22L1 RPL8 RPLP1 RPRD2 RPS14 RPS27 RPS29 RPS6KA2 RPS6KA3 RPUSD3 RRAGA RRS1 RSAD1 RSBN1L RTKN RTL6 RTRAF RTTN RUFY3 RUNX1T1 SACS SALL1 SAMD5 SARS2 SAT1 SBF1 SCAF4 SCARA3 SCML1 SCRN1 SCYL1 SDE2 SEC14L1 SEC16A SEC31A SEC63 SECISBP2L SEL1L SELENOT SEMA6B SENP5 SENP6 SEPTIN11 SERINC3 SERPINA3 SERPINB9 SERPINH1 SERTAD2 SESTD1 SETD1A SETD1B SETD5 SF1 SF3A2 SF3B1 SF3B4 SF3B5 SGO1 SH2B1 SH2D3C SH3GLB1 SH3RF3 SH3TC1 SHE SHKBP1 SHLD2 SHLD3 SHOC2 SIGMAR1 SIKE1 SIM2 SIN3A SIRAL2 SKI SKIL SKP2 SLC12A9 SLC15A4 SLC16A3 SLC19A2 SLC22A17 SLC25A27 SLC25A3 SLC29A1 SLC30A7 SLC31A1 SLC35B4 SLC35D2 SLC35F6 SLC37A3 SLC37A4 SLC38A2 SLC39A9 SLC41A2 SLC41A3 SLC43A3 SLC44A2 SLC4A2 SLC4A5 SLC4A7 SLC5A3 SLC60A1 SLC6A9 SLC71A1 SLC7A1 SLC9A1 SLC9A6 SLCO5A1 SLMAP SMAD1 SMAD5 SMAD7 SMAP1 SMARCA4 SMARCB1 SMARCC1 SMARCD1 SMG1 SMG5 SMG8 SMG9 SMIM12 SMTN SMUG1 SNRNP200 SNRPA SNX16 SNX19 SNX24 SNX30 SOAT1 SOBP SOCS4 SOCS5 SOCS7 SON SOX18 SOX4 SOX5 SPCS3 SPECC1 SPEN SPHK1 SPHK2 SPINT1 SPRYD3 SPRYD4 SPTBN2 SPTLC2 SRC SRCAP SREK1 SRF SRGN SRM SRP9 SRRM2 SRSF1 SRSF10 SRSF8 SRSF9 SSBP4 SSH2 SSRP1 SSX2IP ST3GAL6 STAMBP STARD13 STARD7 STAT3 STAU1 STC2 STIM2 STING1 STK24 STK25 STK40 STMP1 STOX2 STX16 STX3 SUCO SUDS3 SVIL SYNCRIP SYNJ2 SYPL1 SYT16 SZRD1 TAB3 TACC3 TALDO1 TAOK1 TASOR TASOR2 TBC1D9 TBPL1 TCEAL8 TCF20 TCF7L2 TEAD4 TEK TENT2 TEPSIN TET3 TEX261 TFAP2A TFIP11 TFPI TGFBR1 TGFBR2 TGM2 THAP1 THBS2 THOC2 THRA TIA1 TICAM1 TICRR TIE1 TIMM21 TIMM23 TJP1 TLCD3A TLE1 TLN1 TLNRD1 TLR4 TM4SF1 TMBIM1 TMBIM6 TMED10 TMEM101 TMEM106A TMEM132B TMEM167B TMEM185B TMEM201 TMEM209 TMEM243 TMEM267 TMEM33 TMEM38A TMEM43 TMOD2 TMPO TMPPE TMPRSS2 TNFAIP1 TNFRSF11A TNFSF10 TNKS2 TNPO3 TNRC6A TOB1 TOM1L2 TOP2A TOR1AIP2 TP53 TP53BP1 TP53INP1 TP53INP2 TPP1 TPP2 TPR TPT1 TPX2 TRAK1 TRAK2 TRAM2 TRANK1 TRAPPC1 TRAPPC10 TRIB1 TRIM25 TRIM27 TRIM28 TRIM3 TRIM32 TRIM35 TRIM41 TRIM65 TRIR TSC1 TSC22D3 TSEN34 TSLIG3A TSPAN14 TSPYL1 TSR1 TTC17 TTI1 TTL TTLL11 TTLL4 TTLL9 TTYH3 TUB TUBA1C TUBB TUBG1 TXN TXNDC11 UAP1 UBAP1 UBASH3B UBE2B UBE2D3 UBE2G2 UBE2J1 UBE2K UBE2O UBE2T UBE2W UBE3B UBE4B UBIAD1 UBN2 UBQLN1 UBR1 UBR2 ULK1 ULK3 UNG UQCR10 UQCRH URM1 UROD USO1 USP10 USP11 USP24 USP32 USP36 USP42 USP47 USP5 USPL1 UTP11 UTP14A UTP25 UTRN VANGL1 VAPA VASH1 VCAM1 VCAN VEZT VGLL3 VKORC1 VPS13C VPS25 VPS26C VPS33A VPS4A VPS53 VPS54 VRK1 WASF2 WBP1L WDR13 WDR37 WDR41 WDR48 WDR81 WIPI1 WNT5A WNT9A WSB1 XK XKR7 XPO1 XPO7 XPOT XPR1 XRCC1 XRN1 XYLT2 YAP1 YIPF1 YIPF3 YIPF5 YME1L1 YTHDC2 YTHDF3 YWHAE YWHAG YWHAH YY1 ZBED4 ZBED6 ZBTB10 ZBTB32 ZBTB39 ZBTB44 ZBTB7B ZC3H11A ZCCHC14 ZCCHC2 ZDHHC21 ZDHHC23 ZDHHC6 ZDHHC7 ZDHHC9 ZEB1 ZFHX2 ZFHX3 ZFHX4 ZFP36 ZFP36L2 ZFP91 ZFP92 ZFR ZFX ZFYVE26 ZHX1-C8orf76 ZMAT3 ZMYND11 ZMYND8 ZNF107 ZNF12 ZNF121 ZNF140 ZNF142 ZNF146 ZNF17 ZNF217 ZNF24 ZNF256 ZNF267 ZNF280B ZNF281 ZNF292 ZNF317 ZNF384 ZNF449 ZNF451 ZNF473 ZNF507 ZNF510 ZNF511 ZNF512B ZNF516 ZNF526 ZNF532 ZNF543 ZNF551 ZNF562 ZNF567 ZNF569 ZNF57 ZNF585A ZNF585B ZNF589 ZNF598 ZNF620 ZNF638 ZNF639 ZNF641 ZNF678 ZNF689 ZNF691 ZNF697 ZNF703 ZNF710 ZNF768 ZNF792 ZNF805 ZNF852 ZNRF3 ZSCAN9 ZSWIM4 ZSWIM6
Column: 40104_2024_1008_MOESM4_ESM.xlsx-Common_element_EXCL_OF-EVS-Unnamed_2

Genes (162): ABR ACAP3 ACIN1 ADAM15 AFF4 AGFG1 AHI1 AHRR ALG14 ARPIN-AP3S2 ARVCF AS3MT ATM ATP1A1 ATPSCKMT BCL2 BCL2L10 BCL2L11 BDH1 BLTP2 CA13 CANX CCN2 CCT6A CDC20 CDCA5 CDK19 CEMIP2 CIZ1 CRB1 CSRNP3 CTDSPL CUL4A DAAM2 DCAF4 DCTN2 DDAH1 DIAPH1 EEF1A1 EFCAB14 EOLA2 ERRFI1 ESR1 ETFA ETS2 F3 FAM120C FAM3C FAS FBP1 FCGR2B FEM1C FGF1 GABPA GCH1 GDAP2 GLRX5 GNAS HERC1 HMGCS1 HNRNPR ID4 IFNAR2 IGF2BP2 IGHMBP2 ING4 IRGQ ITM2C LARGE1 LRIG3 LRRC41 MAPK13 MATR3 MBD1 MCM5 MCRIP2 MDC1 MEF2D MOB4 MSL3 MXD3 NACC1 NBEA NCOA3 NEDD9 NEO1 NR1I2 PAPSS2 PCDH9 PCNA PCNP PELP1 PHLPP1 PIAS3 PKMYT1 PLA2G2F POGK PON2 POPDC1 PPIA PTCHD1 PTEN RAB23 RABAC1 RACK1 RAP1A RASSF3 RLIM RNF138 RNF4 RNLS RPL7A RPL9 RPS6KA5 RTL8A SASS6 SDC4 SEC24B SLC25A28 SLC36A1 SMAD3 SMAD4 SMCHD1 SON SOX12 SP100 SPPL3 SRSF6 SYPL1 TGFBR2 THBS1 THRA TLE3 TMUB2 TNFSF11 TNPO1 TOMM20 TP53 TRAPPC1 TSC22D3 TSR1 TXNDC15 UBC UBE2G1 UBL5 UBQLN4 UBTD2 VCF1 VPS18 VPS37A YBX3 ZBTB47 ZFAND5 ZFP36L2 ZMYM3 ZMYND8 ZNF132 ZNF460 ZNF585B ZNF670 ZNF708 ZNF770
Column: 40104_2024_1008_MOESM4_ESM.xlsx-Common_element_EXCL_OF-EVS-Unnamed_4

Genes (97): ACTL6A AP3S2 ARF6 B4GALT1 CA12 CAD CCN2 CCND1 CCNL1 CKAP5 CLN8 COX7B CREBL2 CRIM1 DCAF7 DCAF8 DCTN5 DCUN1D3 DDX5 DICER1 DNMT1 EEF2 EIF4EBP2 EPHA7 EZR FBXL3 GIGYF1 GNL1 HIF1A HOXA9 HSF2 IRF2 IRS4 ITGA2 JMY KHDC4 LIN54 LMNB2 MAP7D1 MID1 MRPL35 NCOA6 NR3C1 ORAI3 PAFAH1B1 PARD6B PDE4D PDIK1L PI4KB PNISR PNPO PPP1CB PSAT1 PSMB5 RAB5A RAB5C RAD51AP1 RBM38 RBPJ RDH10 RICTOR RNF146 RNF157 RORA RUNX1 SAR1A SEC61A1 SERBP1 SERTAD3 SLC25A37 SMAD2 STK4 STX12 SUPT7L SYNM TAOK1 TBPL1 TCEA2 TCP1 TNRC6B TUT1 TWF1 TXNIP UTP14C VCP VMA21 WAC WWTR1 XYLT2 ZC3H18 ZNF33A ZNF367 ZNF507 ZNF678 ZNF703 ZNF711 ZSWIM6
Column: 40104_2024_1008_MOESM4_ESM.xlsx-Common_element_EXCL_OF-EVS-Unnamed_5

Paper: PMC10993494 (part 6 of 10)
